Source: Rummagene, which extracts columns of genes from supplementary tables. Genes are given as human symbols even where the study used another organism, and not in the table's order.

Genes (651): NUCLEOLIN, PPIB, CKAP4, LAMA5, OCIAD1, COX7A2, HP1BP3, FABP5, ATP2A2, TUBA1B, CACNG6, FSCN1, LDHB, HLA-DRB1, THBS1, GLUD1, H3-5, PRDX6, RPS13, COX4I1, PCBP1, SYPL1, SERPINA1, USO1, COL1A1, ATP5IF1, SUB1, RPLP0, TXNDC5, HPX, ACTA2, RPL27A, ERP29, CCT7, DNPEP, HNRNPC, SFN, YWHAB, ACO2, RPL26, APRT, PSME1, BID, SNRPB, CNN2, IVL, RPL4, S100A14, COPB1, ENO1, RPL22, PYGB, NOLC1, TPT1, LMAN1, CANX, CCT6A, BCAP31, HBB, CAPZA1, NIBAN2, COL1A2, HDLBP, RPL35A, DES, OCIAD2, TRA2B, BAX, ATP5MG, PPP2R1A, ISG15, RACK1, G6PD, H2BC12, TPM4, RPSA, AKR1C2, TBCA, HNRNPA1, HSPB1, LAMA4, SNX2, PRDX2, PTMA, PSME2, UBA6, TINAGL1, MACROH2A1, HSPG2, OTUB1, NAP1L4, YWHAZ, CDC37, PLP2, RPS19, FBP1, RNH1, RPS6, UBC, EHD4, FN1, EEF1A1, NECTIN4, PLEC, MDH1, PEBP1, RPL5, NOP56, LMNB1, SF1, GSTM1, PRXL2A, CAV1, AKR1B1, EIF3A, MRE11, PDLIM1, C3, CLTC, PRELP, SRSF9, COL6A1, IQGAP1, NACA, P4HB, BHMT, HBA1, CAPZA2, USP5, CDH1, SERPINA3, DENR, CYC1, EEF2, PRDX5, DDX39A, ACTN1, HBD, RPL6, RPL8, LONP1, HADHA, CBR3, RAB7A, SOD1, LUC7L2, CAPS, GNG5, EIF4G1, SLC4A1, NPM1, SPTAN1, PNP, EPHX1, RPL15, PRKCSH, TPP1, ARPC2, CTNND1, COMT, CTSG, CSE1L, FABP4, YWHAE, FASN, CTSD, ANXA11, RAB1B, RPL14, CNN1, TYMP, SRSF1, RPL31, SLC25A3, HARS2, REM1, COL4A2, ACTR3, NONO, AKR1C3, HNRNPU, PSMA2, EEF1D, BGN, TUBB4B, F13A1, COL6A3, HEXB, RNASE3, ERMP1, LUM, CKMT1A, EIF3L, EZR, EFHD2, APOA1, PSMB1, RRBP1, ASAH1, SLC25A5, CORO1B, HMGCS2, LRPPRC, CA1, MYH9, TACSTD2, RPS27, COL4A1, SEC61A1, ACTB, H4C1, FLNA, PFKP, LY6D, DAD1, DPP3, DNAJB1, PGK1, EIF4A1, RBBP4, CALML5, SLC75A1, S100A4, RPL30, ANXA7, GPI, LAMP1, HNRNPUL2, VCP, HNRNPM, SRI, ALDOA, CAPZB, TMPO, SLC25A24, GDI2, SEPTIN7, CYB5R3, B2M, SPTBN1, UBA1, LCP1, RAB10, S100P, DDOST, ATP5F1A, S100A11, HNRNPA2B1, PFN1, ARPC3, ILF2, EIF3C, RPS25, NPEPPS, PDIA6, VPS35, SET, COL14A1, CNOT12, ABRACL, DARS1, CDC42, SNRPF, SRP14, RAB11A, PML, ELAVL1, IDH1, HSP90AB1, PAFAH1B3, JUP, GLO1, HBG1, MVP, BROX, ACTR2, DHRS2, RPL7A, BRWD1, ATP5PD, RPL19, AK2, PRKDC, PHB1, TPI1, CNDP2, HACL2, RPS3A, HMGCL, GSN, CD59, ERP44, TF, AHSA1, RPS16, PPP2R2B, SND1, LDHA, CAPG, RPN1, CAT, CTNNA1, IDH2, EEF1G, SPTB, RAB5C, ILF3, MBOAT7, LAMC1, RPL7, PSMA3, SSR4, RPS8, ARPC5, OLA1, DHX9, DSP, PHB2, FTL, ATP5F1D, RPS28, HSPA8, A2M, PSMA4, PPP1CA, GSTM3, KPNB1, AZGP1, ADIRF, SNCG, TLN1, PTBP3, RPL18A, TAGLN, IMMT, EMILIN1, ERLIN2, HSPA9, TSTD1, FBLN1, RAB14, RPL28, GFUS, RAD23A, RAB6A, SEPTIN11, HNRNPH1, MAOA, HSPD1, CYB5B, VIM, IMPDH2, LCA5L, CMPK1, FGB, RPL13, CPNE3, XRCC5, TUBB, ACSL5, AHNAK, SUMO2, RPN2, TECR, ECHS1, FGG, LGALS3, H2BC11, H2AZ1, ATP5F1E, GSTP1, PSMD11, CHD4, SERBP1, APEH, RPLP2, ERO1A, RTN3, PFKM, SCARB2, HNRNPD, HMGB2, HNRNPA0, COX5A, PDIA4, NAPA, DECR1, DDX39B, HNRNPF, ATP5MF, VDAC2, LMAN2, PGAM2, PPP5C, HP, TKT, TFAM, PABPC1, PRTN3, SNRPD2, APEX1, COX7C, VCAN, RPL24, HADHB, HSD17B10, APOH, UBE2N, STOML2, GOT2, NUCB1, CS, CTNNB1, PSMA1, SLC2A1, HADH, PGM2, ANXA1, ANXA5, TGM2, PGRMC1, MPO, RPS11, RTN4, TFRC, H1-5, AHCY, TMX1, LRRC59, POSTN, HSP90B1, CCT4, ATP5PO, GNAT1, EIF2S1, SGPL1, PKM, GANAB, GPD1, CHMP4B, FGA, UQCRB, PIR, PGRMC2, STT3A, GAPDH, COL15A1, HSPA1A, SNX12, CPNE1, RPS15A, HSP90AA1, STIP1, MIF, NME1, ARMC10, NARS1, CAPNS1, ACTN4, SH3BGRL3, PSAP, RPL36A, S100A9, IDH3A, UBE2D3, EIF6, PRAMEF12, DYNC1H1, PAFAH1B2, DDT, RPS9, SKP1, SYNCRIP, NSFL1C, ANXA6, NOP58, NIPSNAP2, TKFC, ABHD14B, HNRNPA3, BLVRB, DDX1, COL6A2, RPS18, ISYNA1, GGH, TXN, RAC2, MYH11, PSMA5, CCT2, PSCA, CTSC, CFL1, PCBP2, SAFB, CLU, UQCRC1, PARK7, RTRAF, COPB2, AGR2, SSR1, YWHAQ, H2AC21, RPS26, SF3B2, MSN, CCT5, SERPINF1, LRPAP1, RSL1D1, TAGLN2, VCL, PARP1, FLOT2, MYL12A, RPS20, VAMP3, PDCD6IP, KHDRBS1, ANXA8, CLIC4, KHSRP, ETFB, SARNP, YBX1, USP7, CAPN1, PSMD3, PHGDH, RPS24, CYCS, CCT3, CYB5A, LSM8, MYH14, HK1, PSMD6, CSTB, ANXA2, ARF3, RPL18, LAP3, RPS5, ATP5PB, RPS14, RCN1, PRDX3, CLIC1, LGALS1, MYL6, LASP1, PSMD9, VTN, FTH1, GSTO1, ALYREF, XRCC6, EIF4A3, VASP, PTPN11, TGFBI, UGT1A9, SSB, UNC13D, CAP1, CALML3, RPS12, TRIM29, RALY, DSTN, ANXA4, CALM1, RPL36, ATP1A1, LMNB2, S100A8, ACOX1, FLNB, NAGK, TUFM, ECI1, ARCN1, EIF3I, RPS3, HSPA5, GNB1, WDR1, DBNL, HNRNPK, DDX5, PDCD6, GPD2, ATP5F1C, ORM1, NID2, PDIA3, SERPIND1, PPIA, CD44, S100A6, TNC, HSPE1, TPM3, TARDBP, ST13, CTTN, RPL3, ESYT1, NAPRT, FBL, PRDX1, TALDO1, EHD1, ALB, H1-2, PID1, RPL10, MDH2, TUBB6, MATR3, CALR, LTF, NUDC, SERPINH1, RBM8A, TPM2, HACD3, RPS10, ATP5F1B, RPL11, HSD17B4, GTF2IRD2B, CAND1, EIF5A, VDAC1, LRRC1, COL12A1, RPS4X, KTN1, PABPN1, HEBP2, LMNA, RPL10A, ITGA2, C4A, EIF2S2, PSMC5, REEP6, PA2G4
Column: pone.0137048.s006.xlsx-PeptideList_iTRAQ-Gene_Symbol; pone.0137048.s006.xlsx-ProteinList_iTRAQ-Gene_Symbol

Genes (2027): RPS26, HNRNPR, NUP155, RAB10, AGT, HSD17B4, RSU1, DDX42, YARS2, TBL2, DDX19A, ITGB1, RRAGA, TBCB, PTPA, SUCLA2, EEF1A1, PML, IPO4, NQO1, MRE11, CUTA, AP1G2, SMARCD2, KHSRP, LGALS3BP, BHMT, SCAMP1, RPS3, RCN1, TNPO1, CNIH4, RXRA, AP1M1, DPP7, PRRC2A, BOLA2, CALML5, DNAJA3, SSR1, MRPL58, ADIRF, PDXK, ACSL5, RAB6A, PTK7, ZYX, ATP5F1D, CALU, TWF2, RPL26, PLPP2, MT-CO2, PDCD6, S100A2, SRI, MARK2, NIT1, SYNCRIP, PGAM1, PRRC2C, GNG5, PSMD4, CPT2, AGR2, RPL24, APOE, TRNT1, QTRT1, GSS, PPFIBP2, MYO1C, MGST2, FTH1, AP2S1, ITIH2, MDH2, TBCA, GDI2, COPS4, LTA4H, ACY1, PMPCA, STRN, MRPL11, GOT1, HBG1, PNPLA6, MAPK14, PRG2, PSMC3, COX7C, NAP1L1, PFKM, PACSIN3, PLS3, ESRP1, LSM2, SEPTIN11, NDUFA12, PPM1G, VPS4B, SLMAP, AGL, TSLIG3A, HINT3, ALB, HOOK3, P4HB, SPCS2, SARS2, RRBP1, DNAJC13, UCHL5, DHX9, MCAM, ACTB, NAPG, PACS1, TSTD1, FLII, ANXA7, LONP1, ENOPH1, HSD17B8, A2M, DLST, YWHAZ, DSP, COQ9, UGT1A10, COL4A1, UBXN6, LMAN1, NSUN2, EPPK1, TTR, ALDH2, COL18A1, CAPN1, VDAC1, PLA2G4B, HDHD5, GSTO1, HNRNPL, HADHA, KPNA6, CEPT1, CLCA4, GNB1, GSTK1, HK1, TRADD, NUDT5, ETFDH, SLC25A17, CTNNB1, TRIP10, IMPDH2, HERC4, HPX, IDH3B, SERPIND1, DNAJC8, AOC3, DDX18, EPB41, OSBP, EXOC5, ILF3, SLC44A2, SOD3, BRD2, TIMCC, PROM2, MSI2, TPT1, PDLIM7, HMGCS2, GMDS, FLNA, RPL21, DHX36, HSPD1, S100A11, TCEA1, ERP44, HINT1, MAPK3, UGGT1, FUBP3, STT3A, U2AF2, DAZAP1, ASPH, RALGAPB, SLC25A5, PRCP, UFL1, BZW2, SMU1, H2BC12, PLBD1, RPS20, SEMG1, ISOC2, LACTB2, MIA3, ELAVL1, SPTB, INF2, GBA1, IST1, TIMM44, PRDX3, PPME1, ERAP1, SNRNP70, MBD2, BDH1, PFKP, AKR1C3, ABCD3, GALK1, YWHAH, NDUFA2, NACA, FGFR3, PCBP1, PAFAH1B3, CAVIN1, MVP, PSMC6, DUSP23, AIMP1, TM9SF3, EIF4A2, PBX1, COL6A2, OGDH, AK3, PPP1R7, GTF2F1, RPL14, SRA1, CAPN2, MTHFD1, PYGB, NDUFV2, EIF3D, CBR3, HNRNPUL1, C1orf116, AHSA1, APRT, VDAC2, POR, CANX, CNN3, DCN, HPRT1, ZNF185, SNU13, TIAL1, CLIC1, ANAPC2, SNRPB2, MED1, LRRC47, PKP1, CAT, EPX, NDUFA9, COPB2, MRPL19, RAB14, RRP12, PGRMC2, USP10, SMARCC2, CHMP1B, CCAR2, MIPEP, PRMT5, PAFAH1B2, VPS26A, CNOT1, DCTN1, ACIN1, MAT2A, HDHD3, AP2B1, SLC25A13, COPS6, PXK, ATP5MK, CAB39, ACOX1, ETF1, BMS1, CRTAP, WBP11, IDH2, PLIN2, WBP2, NIPSNAP3A, TXNDC17, USO1, H2AC21, COG4, IRF6, NFYC, SF3B2, SHMT2, PFDN6, AIP, HNRNPM, GBP2, PSMA7, ERLIN2, SSR3, ARF5, LARS1, DDX1, EPM2AIP1, PSMB5, PPIF, GTF2I, GPD2, ANXA2, YAP1, ESD, SCAF1, SNX6, RPS15A, SSB, CCT6A, LUM, LAMA2, KARS1, IARS2, TKFC, FXR1, APCS, HIBCH, LEMD2, UBE2Z, PSMC2, COPA, DDI2, CAD, SH3BP1, PEF1, SUCLG1, PBXIP1, RPAP1, EIF4B, MRC1, ACBD3, RPL19, CLIP1, UQCRC1, ERO1A, UNC45A, TNS4, CUL4A, GSTM1, TBCE, AHCYL1, CTSZ, CNOT12, CCNY, PTPN11, DDA1, CHP1, RPS6, ACTN4, CYP4F22, ACADVL, KPNA2, PSMC1, TCP1, PGM2, RPS16, DDB1, GLO1, PRKAA1, PARP1, CUL2, PYM1, SRSF2, ATP2B4, MCM7, TUFM, PRDX4, NT5C2, COL1A1, HM13, THOC5, CGN, CLIC4, HSD17B2, GNAI3, HSPA1A, CNDP2, METTL17, SMARCA5, FMOD, SEL1L, RSL1D1, FLOT2, HDLBP, MYH7, ROCK2, GOSR2, CRIP1, HSP90AB1, NDUFS2, CCAR1, SERBP1, SFPQ, SEC22B, F9, ACAT1, H1-10, DES, VAPA, ETHE1, SEC11A, ATL2, MYLK, H2AC20, DLD, OCIAD1, CDC42BPB, ANXA1, DTYMK, CBR1, APOC3, CPNE3, ACADS, PREP, IQGAP2, SYNJ2BP, UBE2N, CD59, EIF4A3, PSMA3, ACSF2, ADH5, PTMA, ANXA5, MESD, SF3A3, CNOT9, RBM10, ATP5F1A, LDHA, AGO1, ANXA3, RETREG3, TGFBI, CTBP1, RAB5C, CD9, RAB2A, SUMO2, NDUFS8, P3H1, LUC7L2, ENDOD1, PRXL2A, SPINT1, TAGLN, EML1, GNAI2, WDR1, CNOT7, MAGT1, RABEP2, FKBP3, ASAH1, DNAJA4, SPTBN1, COX6B1, NRM, LARP1, FABP4, SRRT, NOMO3, ANK1, CYB5R1, CPNE1, CDC42, ALOX5, PRRC1, EPRS1, ALDH18A1, PRPSAP2, ATP5PD, UGDH, EDC4, CAPS, TMED1, RPL8, COL1A2, CAP1, PSMD13, MCM6, STAT3, RUVBL1, METAP2, DDB2, BPNT1, ARHGDIA, MTA2, VASP, ACAN, TIMM13, BAG3, IMPA1, SQSTM1, DNM2, XRCC6, RBM4B, EHD2, SEC23A, ATP6V1B2, SNX2, SWAP70, NRAS, CAPN5, DCXR, TECR, RARS1, AKAP12, ATP6V0A1, RPSA, PTBP1, ABHD14B, RBM26, LETM1, ANKLE2, ARHGDIB, RBBP4, HSPH1, CALD1, PSMB4, ITGA3, EHBP1L1, TP63, PDLIM5, NARS1, NOP56, DDX17, EIF4G1, PSMD12, PGK1, PFN2, PSMB1, SCIN, ETFA, KCTD12, PLAA, TOM1L2, ARHGEF10L, XRCC5, GSTM3, GOPC, RPL10A, PPP1CA, TP53I3, AGRN, ABAT, PLCB3, RAB13, SERPINA3, COL6A3, RPS12, GSN, CD74, FGA, BLOC1S2, HCLS1, CBR4, PXDN, NAA15, GIT1, LPP, EIF3C, ATXN2L, ENO3, GLTP, TRMT10C, SNCG, UBE2V2, HTRA2, SERPINH1, CSTB, CSE1L, FCSK, ATP5PB, TOMM70, JCHAIN, GPC1, PFN1, NECTIN4, PLXNB2, SRP14, HADH, TATDN2, A1BG, ZNF316, COMMD3, UBL5, RPL4, ATF1, DFFA, ENSA, GNG12, FABP5, ANKS1A, WDR45B, TARDBP, CYTH1, TMX1, ABHD11, RAP1GDS1, PSAP, IL17RD, NAT10, USP9X, UBA1, THOC3, TTC1, FUBP1, ALDH6A1, RNF213, EIF3L, TINAGL1, NOP9, PPIH, EWSR1, RPS7, RPN2, GNA13, VWF, GALE, PLCD1, ACLY, SIAE, CAPZA2, NDUFV1, UBC, RPL3, RPL5, ATG7, LRPAP1, ATP2A2, TMEM109, APOA2, SUMF2, MYO6, VCP, MME, NOC2L, CISD2, SNRPB, INTS3, UQCRFS1, TSPYL5, NAA25, WDR91, RFTN1, SDHA, CTSG, NUMA1, PHB1, SRSF1, SRPRB, RFT1, RER1, C1QB, MFGE8, YARS1, SPCS3, PWP2, SPAG9, CLTC, ARL1, EPN1, IPO5, GNA11, LSM8, SERPINB1, RPL27A, IDH3A, GPX1, VWA1, DDX3X, UGT1A9, YWHAB, NCCRP1, C1QC, POLR1C, EIF3J, FIP1L1, RHOC, ACTR2, COQ5, STOML2, CALM1, KLF5, TLN1, TOP1, ATP5PO, ZNF207, CSDE1, RANBP1, SUPT6H, DNPH1, IDH1, DARS1, TRIP11, AUP1, ASMTL, GOLGB1, GNL1, PSMC4, APOA4, CAPZB, GPKOW, EIF2B1, PUF60, SELENOH, DPYSL3, ADAM10, FANCD2, SLC1A5, ZZEF1, DEK, HLA-DRB1, TESC, RPS10, RPL31, UQCR10, PEBP1, OSTF1, CALR, PPP1CC, RBBP5, SEPTIN7, BST1, SELENBP1, BPGM, EEF1G, GCLC, TKT, BST2, CLTB, ALDH16A1, ACOT11, ALDOC, SRP68, ACADSB, BGN, MYBBP1A, GSR, PDCD4, STK4, CTSC, LSM3, DCTN2, U2SURP, CLTA, DBR1, PRMT1, PHB2, PSMD3, GSTP1, STMN1, VARS1, TARS1, VAPB, VPS35, CLN6, PRPF40A, SSRP1, MRPL21, PSMD1, APOH, GLB1, XRN2, TRIP6, LSP1, LMNA, NDUFS3, TCERG1, TNC, PEPD, RTN4, EPHA1, GSTA1, INTS7, NCSTN, HDGF, OTUB1, BLVRB, SLC14A1, TOP2A, ALYREF, KLC1, AKR1C2, GHITM, MYH9, SCARB2, DDAH2, ZC3HAV1, TPP1, SH3GLB2, GLUD1, CA1, NUP153, EIF3F, EOGT, GALNT2, IK, ARPC5, EIF4A1, HYOU1, S100A16, PPP2R5E, PAICS, G3BP1, LAMA5, COPG1, RTCB, MCM2, FLNB, CD81, SAMHD1, COG1, CYB5R3, DNAAF5, EBP, RPS18, OPA1, ADNP, PSMB7, MCM4, HEATR1, CKB, HNRNPF, RANGAP1, NAMPT, MAPK1, RBM12, ITIH4, FGG, PFDN2, CYCS, RAC2, DSC3, ATAD3A, GRPEL1, PSMA6, HSP90B1, HRG, HSD17B10, RDH14, ACTR5, PARP16, APEX1, GMPS, GET3, DRG2, HEATR3, ETFB, PES1, HADHB, HNRNPUL2, WDR18, REEP5, PPP5C, PTGES2, DNM1L, MYOF, MACROH2A2, SMC3, GOLGA3, PPP1R12A, CCT8, SFXN1, TOLLIP, PARD3, TUBB3, ERH, CNPY2, CLPP, CHTOP, LYPLA1, HSPG2, SYNGR2, RPL17, LEO1, GFPT1, KHDRBS1, THOP1, AHCY, EHD4, GSTT1, PLEC, ALDH5A1, NCLN, RCC1, SNRNP200, ENO1, EZR, MRPL12, HLA-C, EEF1D, ALAD, HNRNPU, GAR1, WARS1, SDHB, CAST, LPCAT3, C4BPA, PYHIN1, BCAP31, UBA2, ATP1A1, RCN3, PRKCSH, PHIP, SGPL1, NMNAT1, ANXA6, NUP160, DYNLRB2, TXNDC12, EEF1E1, FYTTD1, LSR, NUP93, GPI, EFHD2, COL6A1, RAB3GAP2, TRIP12, HIBADH, ABHD12, LAMC1, ILKAP, EML4, SART1, MYL9, UGP2, PADI3, PSMA4, CAPZA1, SERPINF1, CSNK1A1, AFG3L2, NME1, GC, APOB, PGD, NIPBL, AHNAK, GRB2, ZNF787, CA2, ATP5IF1, H1-2, NID1, IDUA, PDAP1, IQGAP1, RUVBL2, RAB27B, SET, FUS, TXNRD1, LDHB, EIF2S3, ARPC4, APOA1, ADRM1, STIP1, HP1BP3, CYC1, ITIH1, RBM25, GOLPH3L, PCBD1, MAL2, ACBD6, ECI1, FDXR, IBA57, GART, EIF3B, SLC25A1, CCT4, SLC2A1, RPS9, TOR1AIP1, NEDD8, SORL1, COMT, NDUFB10, RPL7, ATP1B3, JUP, DYNC1H1, MCCC1, MYO1D, REEP6, TM9SF2, SCCPDH, DNPEP, COXFA4, COL12A1, CRIP2, LAD1, RPS4X, UBQLN1, ANXA10, DENND2D, PDCD10, CCDC22, CPXM2, CTSB, RPS28, ALDH1L1, ARPC5L, IGFBP3, S100A6, NID2, HEBP1, BLOC1S4, TFAM, FN1, SDC1, PRDX1, SNRPA1, CYFIP1, MOGS, DHX30, PMVK, CCT7, SLC25A24, ILK, LAMB2, RMDN3, SERPINB8, GAA, AP2M1, DPP3, JPT1, SH3BGRL3, DIABLO, LSM4, RNASE2, RNPEP, COL14A1, AMBP, ESYT1, FXYD3, KANK2, SNX3, UFC1, ST13, EFTUD2, PSMB6, FH, CPT1A, CFL1, AP3M1, DDX6, FBP2, MED15, EIF5A, TNS1, SPATS2L, CDK5RAP3, TMEM33, SNRPD1, ACTN1, CASP6, SUGT1, SMARCA2, IRGQ, NRDC, LANCL1, SNW1, RAD54L2, SEC23B, POLR2A, ALDH3A2, SNRPD3, NUCLEOLIN, HNRNPD, SBDS, SEPTIN8, MRPS6, PSMD8, GAN, RAD21, DCTN3, PRDX5, VCAN, NAGK, HBD, COL4A2, TPM4, PPP2CB, RAB7A, CLUH, LGALS3, PITRM1, TXNDC5, KNG1, CFH, BUB3, FDPS, ENAH, LAP3, SNAPIN, CKAP4, TPR, FSCN1, ATP6V1H, RECQL, H3-5, RING1, TPD52L2, PABPC1, AZGP1, RPL13, FASN, NDRG1, CARM1, STAT1, MRPL23, TRMT112, EPHX1, OLA1, MAZ, CAB39L, HSPB1, ESYT2, BID, ACTR10, RPS3A, EIF2S2, CLU, ALDOA, NOP58, DDX5, DDT, EPB42, MAP7, GALM, PLRG1, ABHD16A, ALG1, PLBD2, EIF3E, IVD, AP1B1, WDR77, API5, ANXA11, IKBKG, TOP2B, TUBG1, FBP1, ITPK1, SEC61B, TAX1BP3, KPNB1, VWA8, RAD23B, RRP7A, USP19, VPS29, INTS1, HMGB2, ARPC3, ATP5F1E, TIMM50, CNN1, NPM1, PCNA, GNAS, MCM5, CALML3, SH3GLB1, ATL3, SRRM2, AP2A1, CAVIN3, TBL1XR1, EDF1, PSMD5, SEC11C, PTBP3, SIGIRR, CRYZ, ABI1, PSMD7, PRKRA, HSP90AA1, PPIA, ARHGEF2, NAPRT, LTF, COPZ1, BCAT2, UNC13D, NADSYN1, RAN, PLD3, ISG15, M6PR, RDX, GRB7, TRAPPC3, UBE2M, YES1, PRKAR1A, ANXA4, THEM6, TUBB4B, HNRNPA3, GFUS, UPK2, PCCB, SNX12, USP14, S100A8, TRMT6, PDCD11, RO60, EHD1, PDCD6IP, AFG2A, SNX1, DPYSL2, CDK1, ALDH7A1, NUP88, AGK, LYZ, MAPRE1, LCN2, PGLS, PYCARD, EMC1, GDI1, NUP214, PEA15, TSN, PGP, ARPC1B, CCT3, RAB18, SNRPE, BAG6, UBE2I, NOP2, ACTA2, EEF1A2, DIAPH1, SMAD1, CKMT1A, HDAC1, TMED2, RAI14, TNFAIP2, NUP62, RAD50, MTREX, ALDH4A1, MAOA, RABAC1, HEXB, CRK, GCDH, NIT2, NMT1, MPO, MGAT1, ZNF362, PDPK1, DHRS2, MAVS, RBFOX3, RPL15, THUMPD3, COL11A1, DPY30, TSG101, CCDC124, PCCA, SF3A1, PPP1CB, SACM1L, FKBP4, PPP2R2A, GLOD4, ADAR, TMEM97, C7, TRIM25, NPLOC4, APOBEC3C, SRP72, BLVRA, SSR4, ARHGAP1, PPT1, TALDO1, PA2G4, PRELP, APOL2, SERPINC1, MRPL17, CDH13, APEH, MCU, COX5B, CPB2, PCK2, ADK, PTPRF, RPL12, TAGLN2, ANPEP, FLOT1, DRAP1, RPS21, CTSE, PRDX6, FGB, PCMT1, SON, PTGES3, LMAN2, LAMB1, TRIM29, RAPH1, UBE4A, CYB5B, DCPS, COX5A, MAP4, DENND4C, RAVER1, YWHAG, PTK2, TMEM43, MYL12A, SNRNP40, UBR4, LRRFIP1, NECTIN1, HBB, ACAP2, FTL, TXNL1, FARSA, VCL, NDUFB4, RAB5B, SQOR, COX7A2, ENTPD1, CMSS1, CCT2, SLC25A4, GCLM, TIMM8A, RPS24, PRUNE1, CAV1, MMS19, RPL7A, WDR36, PABPC4, CFB, PPP1R37, OGT, TMEM68, STX12, DHRS11, PARK7, ACO2, THBS2, COL15A1, CNOT10, COPB1, C4A, SPRYD4, SLIRP, PTER, YBX1, RPL18A, SEC31A, PDIA3, XRCC1, EIF3K, MACROH2A1, MARCKS, F2, RNH1, ACP1, PYGL, FAF1, NIF3L1, CPSF6, SNRPC, HP, PDHA1, GCA, TXNL4A, EEF1B2, NAXD, PRTN3, GLG1, MICALL1, UBE3C, CS, YWHAE, MFAP5, TF, ARL6IP6, SND1, NNMT, NONO, CAPG, TMED5, CP, ATIC, GPX2, OCIAD2, SMC1A, G6PD, COL5A2, DECR1, CAPRIN1, METAP1, CTSD, ATP5F1C, PSPC1, CRKL, ANKFY1, FAT1, LCP1, QSOX1, AIMP2, ZNF648, LDAF1, TMCO1, HCFC1, SPTAN1, DKC1, PRKAR2A, NSFL1C, ARF6, HEBP2, THRAP3, RALY, PSMD6, SLC25A10, WDR46, CROCC, ACP2, PSME1, PLIN3, TGM2, NAPA, THY1, UROD, VPS33A, RAB1B, XPO1, SCFD1, FAM114A2, PGAM5, EIF2S1, HAT1, ATP5MG, CYB5A, METTL3, COLGALT1, ORM1, GPS1, PKP3, MAP1S, CEBPZ, AP3B1, LIN7C, CAPNS2, EXOC3, CCDC6, NNT, RAP2A, SRSF7, NEK9, COASY, APPL2, CSNK2A1, ATP5MF, TPM2, HNRNPK, RCC2, ACTL6A, DDOST, AP1M2, GANAB, INPP4B, SCAMP2, EVPL, SDHD, SRP54, SF1, SYPL1, CNP, PECAM1, TUBA1C, WRNIP1, TMOD3, PSMC5, SH3BGRL, SF3B1, ATP8B1, TP53BP1, RPIA, GOT2, SEC24C, ARCN1, ARID1A, ORM2, HSPA5, NAP1L4, FAM162A, PPP1R14B, RPS25, STAT5B, EIF5, TRIM26, HMGCL, IDE, TWF1, STXBP2, GIPC1, ERBB2, SNAP23, MBOAT7, CSTF2, NDUFAF4, CNOT3, NPEPPS, HACD3, SUOX, THBS1, SUMO1, GBE1, TMED9, HSPA4, SRC, STOM, ATXN2, SUPT16H, DCTPP1, HSPE1, RIC8A, KIF5B, C3, SSH3, MX1, ACAA2, SACK1H, PCYOX1, ARPC2, DDRGK1, CAMSAP3, H1-5, AP1G1, RPS8, CROT, RPL10, UPF1, HUWE1, TMT1A, LY6D, GALNT13, NUP58, CCT5, ITGB4, BSG, TPP2, HLA-DRA, CD44, UBE3A, SERPINB3, POTEE, HNRNPA1, CKAP5, XPO7, TSPO, HPGD, RNASE3, ANXA8, CHMP3, IPO9, ITGA1, DBNL, TFRC, SAP18, HNRNPDL, PSMD11, ADPRS, SMARCA4, CDH1, SEMA4B, TAF5, STT3B, AKR7A2, PSMA5, TAOK3, TIMM9, IPO7, RIOX2, HARS1, RBM12B, MTDH, TRAP1, BCAS1, SRSF3, TOMM40, IMMT, RBM15, PGM1, NCOA5, SERPINB5, TUBA4A, EPS8L2, TMED7, DDX39B, TAPBP, CYRIB, HNRNPH1, IVL, DUT, RPS23, LRBA, PHGDH, CAND1, STAT6, RDH13, SSBP1, TTC38, ZSWIM8, COX4I1, FARSB, ILF2, SPTA1, RPS14, RRM1, HNRNPA0, WWP2, NT5C, MLEC, CNN2, SCAF11, MEAK7, NPC1, APOM, SYNE2, TPI1, CDC5L, METTL13, RPF1, NUDT19, CORO1B, RPS5, DLAT, PRDX2, CD2BP2, COBLL1, TPM1, ST3GAL1, KGD4, BCLAF1, CDC37, GSTM2, LIMA1, RAB21, ARFIP1, SARNP, CHERP, MSH2, PITHD1, PPP1R13L, TSLIG3B, ABCE1, IARS1, SEPTIN9, TXNDC15, TRIM28, NSF, STX4, CSPG4, ZMPSTE24, PDIA6, GYS1, CAPNS1, LAMA4, S100A4, APMAP, CSRP1, DPT, UBA6, CTNND1, NELFB, POSTN, YBX3, NDUFA10, BCAS2, RPN1, PFAS, APOD, PDIA4, ATP5F1B, SCYL1, PRPF8, SOD1, RBM14, OGN, CUL3, HNRNPA2B1, FABP3, ZNF384, PKM, RPS19, RALA, MYH14, AAAS, A2ML1, TIMM23, VIM, TPM3, RELCH, ACTR1A, ATP6V1A, LZIC, EIF6, SACK1B, ZNF622, AZU1, EML2, ARMCX3, NDUFB9, SLC35B2, COPG2, HLA-A, GGH, RPL23, NDUFA13, TOMM5, GCN1, SLC27A3, ERMP1, ADI1, NDRG2, PTCD3, SF3B3, GOLIM4, CHMP4B, RTN3, CDC50B, RFX2, PSMB2, SERPINA1, IDH3G, UQCRB, ACTR3, MDH1, ANP32A, RPL27, TMPO, STX10, ISYNA1, ARHGAP44, PDLIM1, COPS2, TST, ATP6V1E1, GRSF1, F11R, KDM1A, CMPK1, TMED3, S100P, DDX47, NOL3, MTCH1, DHRS7, RPS27, EPS8L1, SH3GL1, FBL, GEMIN5, FBLN5, STAG1, RPS13, MSN, PGRMC1, AASDHPPT, SAMM50, SEC63, PTGFRN, MRPL38, HTT, S100A13, SLC25A3, HK2, HBA1, POGZ, SLC9A1, VPS52, SLC4A1, TUBB, TACC2, MPST, NSDHL, WASF2, CD276, NOTCH3, MGST1, GLMN, DDX21, PPP2R1A, DR1, MYO1B, SPTBN2, ECH1, CHD4, GNS, ECHS1, PSME2, COPS3, CHID1, CLPTM1, VPS13C, ALDH9A1, GAPDH, RPS11, AK2, SRSF9, XPOT, SRSF6, CTNNA1, SAR1A, PIGS, TRIM33, HACL2, THUMPD1, BAX, HEXIM1, LGALS1, NUCB1, SNX5, HSPA8, RPL6, FKBP1A, IFI30, KIAA1217, TTC9C, GOLGA2, ADSL, GMPPA, TACSTD2, EEA1, VAMP8, LMNB2, NUP107, MYH11, FAM120A, SUN2, EIF3G, SFN, KTN1, CERT1, PBDC1, ERP29, EIF2B4, EIF4H, DDX46, OTUD7B, PNP, DNAJB1, STBD1, PRKDC, MBNL3, NUDC, UBA3, COPS7B, RDH11, HGS, UBTF, ANP32E, CHD1L, SURF4, HNRNPAB, MTCH2, DTD1, HBG2, SLC25A11, H4C1, SAE1, ENO2, PLG, TPD52, MRPL14, PSMA2, EIF1B, PRPS2, MTX1, PPL, LRPPRC, ATP13A1, ITGA6, IMP4, GSDMD, TTLL12, HNRNPC, UQCRQ, FBLN1, TJP2, NPTN, POLDIP2, BDH2, MATR3, UBE2O, P4HA1, LAMP1, MCTS1, VPS4A, SPR, MRPS23, RBP1, NME2, RANBP3, NANS, TRA2B, RPL18, SERPING1, TPSD1, LXN, RPL22, SRSF10, AARS1, PSMD2, AGPAT5, FAH, ACSL1, UQCRC2, SEC61A1, MYL6, ADSS2, RBM3, F8A1, CORO1C, EIF3A, HSPA9, GPD1L, PITPNB, SUCLG2, PCBP2, PSMA1, TYMP, FBN1, ASF1B, HTATSF1, UPK3BL1, VTN, RAB11A, USP5, PPIB, DHX15, MAT2B, CPSF1, PROS1, EMILIN1, LMNB1, LRG1, PSMB8, VAT1, PRPF3, NUP43, RPS2, PFKL, CD63, TNXB, SF3B6, PGLYRP2, PABPN1, AKR1A1, LASP1, REM1, SAFB, GLRX3, RACK1, CCDC47, NEK7, CTSH, ITGAV, TXLNA, S100A9, CSTF1, EEF2
Column: pone.0137048.s006.xlsx-PeptideList_iTRAQ_fractionation-Gene_Symbol; pone.0137048.s006.xlsx-ProteinList-iTRAQ_fractionation-Gene_Symbol

Genes (70): USO1, AGR2, ETHE1, RPN2, S100A9, RUVBL2, HIBCH, ACOX1, FTL, ANXA6, SYNCRIP, HPGD, RPS18, ANXA1, TYMP, CPNE3, G6PD, IQGAP1, PRDX3, PGD, LYPLA1, MSN, ANXA10, SNRNP200, KCTD12, GSTP1, PGLS, WDR1, RALY, GSTO1, FLNB, ADIRF, ANXA5, PGAM1, S100P, GMPS, KHDRBS1, TFRC, HSP90AB1, ERO1A, ARPC3, AKR1C2, DHX15, CYB5R1, UQCRB, NUMA1, UQCRC2, GSTM3, LAD1, APEH, CA2, IDH2, RPS9, STT3B, IPO7, COX6B1, HP1BP3, EIF2S3, LAP3, DCXR, UGT1A10, DNM2, RAB10, P4HB, SNCG, PHGDH, PGRMC1, S100A4, PDCD6IP, H1-2
Column: pone.0137048.s007.xlsx-Sheet1-Gene_Symbol
Caption: To further evaluate the consistency of the reported changes to these 71 proteins, **S5 Table**  Comparison of the expression trend for differentially expressed proteins found among overlapping identifications between LFQ and iTRAQ approach.(XLSX)  Click here for additional data file

Paper: PMC4557910 (part 2 of 2)
